Gene lists read by software from the paper's tables and supplementary files (Rummagene). Names were converted to human gene symbols, whatever the organism studied; row order is not kept.

Genes (6): KRT19, KRT16, KRT15, KRT25, KRT27, KRT1
Column: ijms-23-08040.nxml--Capsule_Type
Caption: The multi-locus sequence type and capsule type of other K. pneumoniae are shown in **Table 1**  Detailed information for bacteria of host range testedNo matchK1K15K27K16K2K25K19K47K64

Paper: PMC9321532
